Source: Rummagene, which extracts columns of genes from supplementary tables. Genes are given as human symbols even where the study used another organism, and not in the table's order.

Genes (33): MET, DAPK3, RET, CDK4, SYK, PLK1, ATR, TTK, RPS6KA1, GSK3B, CDK2, CHEK2, JAK2, BTK, PRKG1, MAPKAPK2, CSNK1A1, PRKDC, PDK1, ZAP70, CDK7, CHEK1, FGFR1, ATM, PAK1, FYN, EGFR, STK11, GRK2, ROCK1, AURKB, EIF2AK2, MTOR
Column: 1471-2105-14-247-S1.xls-Tabel_S2-Kinase
Caption: for evaluation of statistical differences in amino acid composition. As shown in Additional file **1**  Additional file 1: Table S1Multivariate analysis of variance (MANOVA) of the CMS encoded features.In total, 50 kinases pass the statistical test as dictated by the requirements of MANOVA  Click here for file

Genes (38): CDK2, ATR, LCK, PAK1, MTOR, FGFR1, LYN, SYK, AURKB, ATM, DAPK3, PRKDC, RET, INSR, IGF1R, ZAP70, MET, EIF2AK2, BTK, SRC, FYN, JAK2, CHEK2, RPS6KA1, MAPKAPK2, CHEK1, TTK, GRK2, PDK1, PRKG1, CSNK1A1, CDK4, ROCK1, EGFR, PLK1, STK11, CDK7, GSK3B
Column: 1471-2105-14-247-S8.xls-Sheet1-Kinase_name
Caption: of 56 kinases with more than 10 positive instances were selected. See Additional file **8**  Additional file 8: Table S5Statistics of all kinases in PKIS. The PKIS provides 56 kinases with more than 10 positive instances  Click here for file

Paper: PMC3765618
